Gene lists read by software from the paper's tables and supplementary files (Rummagene). Names were converted to human gene symbols, whatever the organism studied; row order is not kept.

Genes (20): HGF CCL4 CCL3 TNFSF10 CXCL8 TNFSF14 CCL17 CXCL13 CD274 CXCL9 CXCL11 CXCL10 MMP12 CD28 TNF EGF PDCD1 IFNG ANGPT2 CD83
Column: 11_2024_1943_MOESM3_ESM.xlsx-Sheet1-MTB_Normal

Genes (25): CXCL13 CXCL9 LAMP3 CXCL10 CXCL11 CCL8 CCL23 TNF NOS3 TNFRSF9 IFNG CCL7 MMP7 ADA CD274 HGF TNFSF10 CCL3 NCR1 CD83 CX3CL1 LAG3 CD70 CXCL5 MMP12
Column: 11_2024_1943_MOESM3_ESM.xlsx-Sheet1-RGM_Normal

Genes (47): CXCL10 IFNG CD83 CSF1 PDCD1LG2 VEGFA TNFSF12 CD27 CX3CL1 CCL19 CXCL8 LAG3 CD40LG CD40 DCN CRTAM HGF CCL2 TNFSF10 CXCL9 CD70 CXCL11 TNFRSF4 CD5 IL15 TNF IL12RB1 CCL3 IL7 CD274 MMP12 CCL17 TNFRSF12A CXCL13 PDCD1 ADA ANGPT1 LAMP3 PGF CCL4 CCL7 KLRD1 TNFSF14 TNFRSF9 NCR1 CXCL5 MMP7
Column: 11_2024_1943_MOESM3_ESM.xlsx-Sheet1-SGM_Normal

Genes (11): NCR1 CCL20 CD40 ADA TNF CXCL8 CCL23 CCL8 CXCL5 CCL3 IL6
Column: 11_2024_1943_MOESM3_ESM.xlsx-Sheet1-RGM_MTB

Genes (21): ANGPT1 CXCL5 TNFSF14 TNFRSF12A CD40 DCN CD5 HGF CCL13 CD40LG ANGPT2 CCL2 CCL8 ADA KLRD1 CCL3 IL7 CXCL8 CCL7 CXCL1 EGF
Column: 11_2024_1943_MOESM3_ESM.xlsx-Sheet1-SGM_MTB

Genes (6): CXCL12 CD27 IL7 PGF CCL17 TNFSF12
Column: 11_2024_1943_MOESM3_ESM.xlsx-Sheet1-RGM_SGM

Genes (82): IL18 TNFRSF9 CXCL9 KLRD1 KIR3DL1 CD40LG FASLG CD70 CRTAM CD28 IL12RB1 CA9 IL6 HMOX1 CXCL5 NCR1 CCL2 CXCL1 EGF IL13 ANGPT1 MMP7 CD274 CCL4 CXCL8 ICOSLG CD4 CCL13 CXCL11 CXCL12 ADGRG1 ANGPT2 CCL7 PTN IL2 TNFSF14 CD27 IL15 ADA IL4 DCN CCL23 LAG3 GZMB CSF1 MMP12 CCL20 TNFRSF4 TNFRSF21 TNFSF10 CCL17 ARG1 VEGFA PDCD1 TNF CXCL10 IL33 NOS3 GZMA GZMH TNFRSF12A IL5 CD8A IFNG CD40 HGF TNFSF12 CXCL13 IL10 CCL3 CX3CL1 LAMP3 CCL8 CD5 FGF2 IL7 CD244 CD83 TEK PDCD1LG2 CCL19 PGF
Column: 11_2024_1943_MOESM3_ESM.xlsx-Sheet2-Assay; 11_2024_1943_MOESM7_ESM.xlsx-Sheet1-Assay

Paper: PMC11541342
